Paper: PMC13250061
Source: Rummagene, which extracts columns of genes from supplementary tables. Genes are given as human symbols even where the study used another organism, and not in the table's order.

Column: 41467_2026_71819_MOESM5_ESM.xlsx-Table_S3_Sub-population_marker-gene_id
Genes (1617): A2M, ABCA8, ABCC3, ABCC9, ABI3BP, ACAP1, ACE, ACKR1, ACP5, ACSL1, ACSL4, ACTA2, ACTG2, ACVRL1, ACY3, ADAM28, ADAMDEC1, ADAMTS9, ADAMTSL4, ADCY3, ADCYAP1, ADGRD1, ADGRE2, ADGRE5, ADGRF5, ADGRG3, ADGRL2, ADGRL4, ADH1B, ADH1C, ADH7, ADIRF, ADRB1, AEBP1, AFAP1L1, AFF3, AGER, AGR2, AGR3, AGRP, AICDA, AIF1, AIM2, AK4, AKAP12, AKR1B10, AKR1C1, AKR1C2, AKR1C3, ALDH1A1, ALDH1A2, ALDH2, ALDH3A1, ALDOA, ALKAL1, ALOX5, ALOX5AP, AMACR, ANGPT2, ANGPTL2, ANGPTL4, ANK3, ANKRD28, ANKRD29, ANKRD44, ANLN, ANOS1, ANPEP, ANTXR1, ANXA1, ANXA3, ANXA4, AOC1, AOC3, AOX1, APOBEC3A, APOBEC3G, APOC1, APOD, APOE, APP, AQP1, AQP3, AQP4, AQP5, AQP9, AREG, ARHGAP10, ARHGAP15, ARHGAP22, ARHGAP24, ARHGAP29, ARHGDIB, ARHGEF17, ARHGEF26, ARHGEF6, ARID1B, ARID5B, ARL4C, ARNT2, ASCL2, ASF1B, ASPM, ASPN, ATAD2, ATF7IP, ATM, ATP11A, ATP1B1, ATXN1, AURKB, AVIL, AZGP1, B2M, BANK1, BASP1, BATF, BATF3, BCAS4, BCHE, BCL11A, BCL11B, BCL2A1, BCL2L14, BCL7A, BGN, BIK, BIN2, BIRC3, BIRC5, BLK, BNIP3, BNIP3L, BNIP5, BPIFA1, BPIFB1, BRD7, BRSK1, BTC, BTG1, BTK, BTLA, BTNL9, C11orf96, C11orf97, C12orf75, C16orf89, C19orf33, C19orf38, C1QA, C1QB, C1QC, C1QTNF1, C1R, C1S, C1orf162, C1orf54, C3, C3AR1, C5AR1, C7, CA12, CA2, CA4, CA9, CALB1, CALB2, CALCRL, CALD1, CALML3, CALU, CAMK4, CAPG, CAPN13, CAPN8, CAPS, CAPSL, CARD16, CASK, CATSPER1, CATSPERD, CAV1, CAV2, CAVIN2, CBLB, CBR1, CCDC102B, CCDC170, CCDC50, CCDC68, CCDC78, CCDC80, CCL13, CCL14, CCL17, CCL18, CCL19, CCL21, CCL22, CCL23, CCL4, CCL4L2, CCL5, CCN1, CCN5, CCNA2, CCR7, CD14, CD160, CD163, CD177, CD19, CD1A, CD1C, CD1E, CD2, CD207, CD22, CD247, CD248, CD27, CD28, CD300E, CD34, CD36, CD37, CD38, CD3D, CD3E, CD3G, CD40, CD40LG, CD44, CD48, CD52, CD53, CD55, CD59, CD6, CD68, CD69, CD7, CD72, CD74, CD79A, CD79B, CD80, CD83, CD86, CD8A, CD8B, CD9, CD93, CD96, CDC42SE2, CDCA5, CDCA8, CDH1, CDH11, CDH5, CDK1, CDKN1C, CDKN3, CDT1, CEACAM5, CEACAM6, CEBPB, CEBPD, CELF2, CENPE, CENPF, CENPW, CEP55, CERS6, CES1, CFAP126, CFAP144, CFAP157, CFAP276, CFAP43, CFAP53, CFAP90, CFAP95, CFD, CFH, CFP, CGN, CHI3L2, CHPF, CHRDL1, CHST11, CHST9, CIMAP3, CIMIP1, CITED2, CLDN18, CLDN3, CLDN4, CLDN5, CLDND1, CLEC10A, CLEC12A, CLEC14A, CLEC2B, CLEC2D, CLEC4C, CLEC4E, CLEC5A, CLEC7A, CLEC9A, CLECL1, CLIC2, CLIC3, CLIC5, CLN8, CLNK, CLSPN, CLU, CMC1, CMTM2, CMTM7, CMYA5, CNKSR3, CNN1, CNRIP1, COL10A1, COL11A1, COL12A1, COL14A1, COL15A1, COL18A1, COL1A1, COL1A2, COL3A1, COL4A1, COL4A2, COL4A3, COL4A4, COL5A1, COL5A2, COL5A3, COL6A1, COL6A2, COL6A3, COL8A1, COLEC12, CORO1A, CORO1B, COTL1, COX4I2, COX7A1, COXFA4L2, COXFA4L3, CP, CPA3, CPB1, CPE, CPNE3, CPNE5, CPVL, CRABP2, CREG1, CRELD2, CRIP1, CRISPLD2, CRTAM, CRYAB, CRYM, CSF1R, CSF2RA, CSF3R, CSPG4, CSRP1, CSRP2, CST1, CST3, CST6, CST7, CSTA, CSTB, CT83, CTHRC1, CTLA4, CTNNAL1, CTSB, CTSC, CTSD, CTSG, CTSK, CTSL, CTSS, CTSW, CTSZ, CTTNBP2, CX3CL1, CXCL1, CXCL12, CXCL13, CXCL14, CXCL16, CXCL17, CXCL3, CXCL6, CXCL8, CXCR1, CXCR2, CXCR3, CXCR4, CXCR6, CYB561A3, CYB5A, CYBB, CYBRD1, CYGB, CYP27A1, CYP2A13, CYP2F1, CYP2J2, CYP3A5, CYP4B1, CYP4F11, CYYR1, DAPL1, DAPP1, DCLRE1A, DCN, DDIT4, DDOST, DDX17, DEFB1, DENND2D, DEPP1, DERL3, DIO2, DIPK2B, DKK2, DKK3, DLGAP5, DLL4, DNAAF1, DNAH12, DNAH5, DNAJB1, DNAJB9, DNASE1L3, DOCK10, DPT, DPYD, DPYSL2, DRC3, DSC3, DSG3, DSTN, DTHD1, DUSP1, DUSP2, DUSP23, DUSP4, DUSP5, DYNLRB2, DYSF, EAF2, EBI3, ECSCR, EDN1, EDNRA, EDNRB, EEF1A1, EEF1B2, EEF1D, EEF2, EFEMP1, EFHD1, EFNB2, EGFL6, EGFL7, EHF, EIF3E, EIF3L, ELAPOR1, ELF3, ELMO1, ELN, EMB, EMCN, EMILIN1, EMP1, EMP2, ENG, ENO1, ENPEP, ENPP1, ENPP2, EOMES, EPAS1, EPCAM, EREG, ERICH3, ERLEC1, ERN1, ERO1A, ESAM, ESCO2, ESM1, ESPN, ETS1, ETS2, ETV3, EVL, EZH2, F13A1, F5, FABP4, FABP5, FABP6, FAM107A, FAM107B, FAM167B, FAM216B, FANCI, FAP, FAU, FBLN1, FBLN2, FBN1, FBP1, FCER1A, FCER1G, FCER2, FCGBP, FCGR1A, FCGR2A, FCGR2B, FCGR3A, FCGR3B, FCHSD2, FCMR, FCN1, FCN3, FCRL1, FCRL5, FCRL6, FCRLA, FERMT2, FFAR2, FFAR4, FGF7, FGFBP1, FGFBP2, FGL2, FGR, FHL1, FILIP1L, FKBP11, FKBP2, FKBP5, FLNA, FLNC, FLRT2, FLT1, FLT3, FLT3LG, FMO2, FN1, FOLR1, FOLR2, FOS, FOXA1, FOXF1, FOXJ1, FOXP3, FPR1, FPR2, FPR3, FRZB, FSCN1, FSTL1, FTH1, FTL, FUCA1, FUT2, FUT7, FXYD2, FXYD3, FXYD5, FXYD6, FXYD7, FYB1, FYN, G0S2, GAPDH, GAS6, GATA2, GBP5, GCHFR, GCLC, GCSAM, GCSAML, GDF15, GGA2, GGT1, GGTLC1, GIMAP4, GIMAP7, GJA4, GJA5, GJB2, GJB6, GJC1, GKN2, GLDN, GLUL, GLYATL2, GM2A, GMFG, GMPPB, GNAO1, GNG11, GNG4, GNG7, GNLY, GPBAR1, GPD1, GPIHBP1, GPM6A, GPNMB, GPR157, GPR171, GPR183, GPR34, GPR87, GPRC5A, GPSM3, GPX2, GPX3, GREM1, GRN, GRSF1, GSN, GSTA1, GSTM3, GSTP1, GTSE1, GUCY1A1, GUCY1B1, GYPC, GZMA, GZMB, GZMH, GZMK, GZMM, H1-5, H2AC8, H2AZ1, H4C3, HAP1, HAVCR2, HBEGF, HCAR2, HCAR3, HCK, HCST, HDC, HEG1, HEPACAM2, HERPUD1, HEY1, HIGD1B, HLA-A, HLA-B, HLA-C, HLA-DMA, HLA-DMB, HLA-DOB, HLA-DPA1, HLA-DPB1, HLA-DQA1, HLA-DQB1, HLA-DQB2, HLA-DRA, HLA-DRB1, HLA-E, HMCES, HMGB1, HMGB2, HMGN2, HMMR, HMSD, HOATZ, HOPX, HPGD, HPGDS, HS6ST2, HSP90AA1, HSP90AB1, HSP90B1, HSPA8, HSPB6, HSPG2, HTR3A, HTRA1, HTRA3, HVCN1, HYAL2, ICA1, ICAM2, ICOS, ID1, ID2, IDO1, IER2, IER3, IFI27, IFI30, IFITM1, IFITM2, IFNG, IFT172, IGF1, IGFBP2, IGFBP3, IGFBP4, IGFBP6, IGFBP7, IGLL5, IGSF6, IKZF1, IKZF2, IL11, IL18, IL1B, IL1R2, IL1RN, IL23R, IL2RA, IL2RB, IL2RG, IL32, IL33, IL33R, IL37, IL3RA, IL4I1, IL6ST, IL7R, IMPA2, INHBA, INPP4B, INPP5D, INSR, IRAG2, IRF4, IRF7, IRF8, IRX1, ISG20, ISLR, ITGA1, ITGA11, ITGA2B, ITGA6, ITGB2, ITGBL1, ITIH5, ITK, ITM2A, ITM2B, ITM2C, IVNS1ABP, JAM2, JCAD, JCHAIN, JSRP1, JUN, JUNB, JUND, KANK3, KBTBD11, KCNH2, KCNJ15, KCNJ8, KCNK17, KCNK6, KCNMB1, KCTD12, KDM2B, KDR, KIF11, KIF15, KIF20A, KIF2A, KIF2C, KIFC1, KIT, KLF12, KLF2, KLF6, KLHL23, KLHL6, KLK11, KLRB1, KLRC1, KLRC2, KLRD1, KLRF1, KNL1, KRT13, KRT15, KRT16, KRT17, KRT18, KRT19, KRT5, KRT6A, KRT6B, KRT7, KRT8, KRT81, KRT86, KRTCAP3, LAD1, LAG3, LAIR2, LAMA3, LAMA4, LAMB1, LAMP3, LAMP5, LAPTM5, LAT, LBH, LCK, LCN2, LCP2, LDB2, LDHA, LDHB, LDLRAD1, LDLRAD4, LEF1, LEPR, LEPROTL1, LGALS1, LGALS2, LGALS3, LGMN, LHFPL6, LIF, LIFR, LILRA1, LILRA2, LILRA4, LILRA5, LILRB1, LILRB2, LILRB3, LILRB4, LIMD2, LIPA, LITAF, LMCD1, LMO2, LMO3, LMO4, LMO7, LOX, LOXL2, LOXL4, LPCAT1, LPL, LPP, LRBA, LRRC25, LRRC26, LRRC32, LRRC46, LRRIQ1, LSP1, LST1, LTA4H, LTB, LTBP1, LTBP2, LTBP4, LTC4S, LTF, LUM, LY6D, LY75, LY86, LY9, LYN, LYPD2, LYST, LYVE1, LYZ, MAD2L1, MAF, MAFB, MAGEA3, MAGEA4, MAGEA6, MAGEH1, MAL, MAL2, MAML2, MANF, MAOB, MAP1A, MAP3K7CL, MARCKS, MARCKSL1, MARCO, MATK, MBD4, MBNL1, MCAM, MCEMP1, MEF2C, MEI1, MELTF, MFAP4, MFAP5, MFGE8, MGAT5, MGP, MGST1, MIF, MKI67, MME, MMP11, MMP14, MMP2, MMP7, MMRN1, MMRN2, MNDA, MORN5, MPEG1, MPZL2, MRC1, MS4A1, MS4A15, MS4A2, MS4A4A, MS4A6A, MS4A7, MS4A8, MSLN, MSMB, MSR1, MT-ATP6, MT-CO1, MT-CO2, MT-CO3, MT-ND3, MT-ND4L, MT1M, MT2A, MTSS1, MTUS1, MUC1, MUC21, MUCL1, MXD1, MXRA5, MXRA8, MYB, MYCBP2, MYCT1, MYDGF, MYH10, MYH11, MYL9, MYLK, MYRF, MYZAP, MZB1, NAAA, NAMPT, NAP1L4, NAPSA, NBL1, NCAPG, NCCRP1, NCF2, NCKAP5, NEIL1, NEXN, NFKBIA, NHERF2, NIBAN1, NIBAN3, NID1, NKG7, NKX2-1, NLRP3, NMU, NOP53, NOSIP, NOSTRIN, NOTCH3, NOTCH4, NPC2, NPL, NPNT, NPR3, NQO1, NR2F1, NR2F2, NR3C1, NRP1, NRP2, NTM, NTRK1, NTRK2, NTS, NUB1, NUCB2, NUF2, NUSAP1, OGFRL1, OGN, OLFM1, OLFML2A, OLR1, OMD, OMG, OSCAR, OSM, OXNAD1, P2RX1, P2RX5, P2RY13, P4HA2, PACS1, PACSIN1, PAIP2B, PAK1, PALLD, PALMD, PAMR1, PARD6B, PARD6G, PARP1, PARP14, PARP15, PARP8, PAX5, PBK, PBXIP1, PCDH12, PCDH17, PCDH9, PCED1B, PCLAF, PCNA, PCOLCE, PCOLCE2, PCP4L1, PCSK1N, PDCD1, PDE2A, PDE3B, PDE7A, PDGFB, PDGFRA, PDGFRB, PDLIM1, PDLIM3, PDPN, PDZK1IP1, PEBP4, PECAM1, PERP, PFKFB2, PFN1, PGC, PGF, PGM5, PHACTR1, PHEX, PI16, PI3, PIERCE1, PIGR, PIK3IP1, PILRA, PIM2, PIP, PIR, PITPNC1, PITX1, PKHD1L1, PKIB, PKP1, PLA1A, PLA2G2A, PLA2G7, PLAAT1, PLAC8, PLAC9, PLAUR, PLBD1, PLCE1, PLD3, PLD4, PLEK, PLK2, PLN, PLOD2, PLPP1, PLPP2, PLPP5, PLSCR4, PLTP, PLVAP, PLXDC1, PMAIP1, PMP22, PNISR, PNOC, PODN, PODXL, POGLUT1, PON3, POSTN, POU2AF1, POU2AF2, POU2AF3, POU2F2, POU2F3, PPARG, PPFIBP1, PPP1R12B, PPP1R14A, PPP1R14B, PPP1R16B, PPT1, PRAME, PRCP, PRDM1, PRDM8, PRDX4, PRELP, PRF1, PRKCB, PRKCE, PRKCH, PRKCQ, PROC, PROK2, PROX1, PRPSAP2, PRRX1, PRSS23, PRSS8, PRX, PSAP, PTCRA, PTGDR, PTGDS, PTGR1, PTGS1, PTN, PTPRB, PTPRC, PTPRE, PTTG1, PXDN, QPCT, RAB11FIP1, RAB27B, RAB32, RAB7B, RABGAP1L, RAC2, RAD51AP1, RALGPS2, RAMP1, RAMP2, RAMP3, RAPGEF5, RARRES1, RARRES2, RASD1, RASIP1, RASL11B, RASSF4, RASSF6, RBP4, RBP5, RBPJ, RCAN2, RCN3, RCSD1, RETN, RFTN1, RGCC, RGN, RGS1, RGS10, RGS13, RGS18, RGS2, RGS5, RHEX, RHOJ, RHOV, RIPOR2, RNASE1, RNASE6, RND3, RNF149, RNF19A, ROBO4, ROPN1L, RORA, ROS1, RPL10, RPL11, RPL13, RPL13A, RPL14, RPL17, RPL18, RPL18A, RPL19, RPL21, RPL23, RPL23A, RPL27A, RPL28, RPL3, RPL30, RPL31, RPL32, RPL34, RPL36, RPL36A, RPL37, RPL39, RPL4, RPL41, RPL5, RPL9, RPLP1, RPLP2, RPS10, RPS12, RPS13, RPS14, RPS15, RPS15A, RPS16, RPS17, RPS18, RPS19, RPS2, RPS20, RPS21, RPS23, RPS24, RPS25, RPS26, RPS27, RPS27A, RPS28, RPS29, RPS3, RPS3A, RPS6, RPS8, RRBP1, RRM2, RSPH1, RSPH9, RTKN2, RUNX3, S100A12, S100A13, S100A14, S100A2, S100A3, S100A4, S100A8, S100A9, S100B, S1PR1, S1PR5, SAA1, SAMD3, SAMSN1, SARAF, SASH1, SAT1, SBSPON, SCARA5, SCD, SCEL, SCG5, SCGB1A1, SCGB3A1, SCGB3A2, SCIMP, SCN1B, SCN7A, SCN9A, SCNN1B, SCT, SDC1, SDF2L1, SDR16C5, SDS, SEC11C, SELENOP, SELL, SELP, SEMA3A, SEMA3B, SEMA3D, SEMA3F, SERPINA1, SERPINA9, SERPINB3, SERPINB5, SERPINB9, SERPINE1, SERPINF1, SERPINF2, SERPING1, SERPINH1, SFN, SFRP2, SFRP4, SFTA2, SFTPA1, SFTPA2, SFTPB, SFTPC, SGIP1, SH2D1B, SH2D2A, SH3BGRL3, SH3BP5, SHC1, SHD, SHTN1, SIGLEC1, SIK3, SIRPG, SKAP1, SLA, SLAMF7, SLAMF8, SLC11A1, SLC15A4, SLC18A2, SLC1A3, SLC20A1, SLC22A31, SLC24A1, SLC24A4, SLC25A37, SLC2A1, SLC34A2, SLC38A5, SLC39A8, SLC45A3, SLC4A10, SLC7A7, SLC8A1, SLCO2A1, SLCO2B1, SLCO5A1, SLIT2, SLIT3, SLITRK6, SLPI, SMAD1, SMAD6, SMAP2, SMC2, SMC4, SMCHD1, SMIM10L1, SMIM14, SMIM22, SMIM5, SMOC2, SMPD3, SNCG, SNTN, SNX3, SOCS3, SOD2, SOD3, SORBS1, SORBS2, SOSTDC1, SOX17, SOX18, SOX2, SOX7, SP100, SP140, SPAG17, SPAG4, SPARC, SPARCL1, SPC25, SPCS2, SPCS3, SPDEF, SPI1, SPIB, SPINK1, SPINK2, SPMIP6, SPOCK1, SPOCK2, SPON2, SPP1, SPRR1B, SPRR2A, SPRY1, SPRY4, SPTBN1, SPTSSB, SRGN, SSH2, SSR3, SSR4, STAG3, STAP1, STAT4, STEAP4, STK17A, STMN1, STMND1, STON2, STX7, STXBP2, STXBP6, SUCNR1, SUGCT, SULF1, SULT2B1, SUSD2, SVEP1, SVOPL, SWAP70, SYNE2, SYNM, SYNPO2, TACC1, TACSTD2, TAGLN, TAS1R3, TBC1D4, TBX1, TBX2, TBX3, TCF21, TCF4, TCF7, TCF7L2, TCIM, TCL1A, TEK, TEKT1, TFAP2A, TFF3, TFPI, TFPI2, TGFBI, THBS1, THBS2, THEMIS, THSD7A, THY1, TIE1, TIGIT, TIMD4, TIMP1, TIMP3, TK1, TLR2, TM4SF1, TM4SF18, TMC5, TMEM100, TMEM158, TMEM176A, TMEM176B, TMEM190, TMEM233, TMEM255B, TMEM45A, TMEM74B, TMIGD2, TMPO, TMPRSS4, TNFAIP2, TNFAIP3, TNFAIP6, TNFRSF11A, TNFRSF13B, TNFRSF13C, TNFRSF17, TNFRSF18, TNFRSF1B, TNFRSF25, TNFRSF4, TNFRSF9, TNFSF10, TNFSF11, TNIK, TNNC1, TNNT2, TNS2, TNXB, TOP2A, TOX, TOX2, TP53I11, TP63, TPD52, TPD52L1, TPM1, TPM2, TPPP3, TPSAB1, TPSB2, TPSD1, TPSG1, TPT1, TPX2, TRAF3IP3, TRAT1, TREM1, TREM2, TREML1, TRIM22, TRIM29, TRPC6, TSC22D3, TSPAN1, TSPAN12, TSPAN13, TSPAN19, TSPAN33, TSPAN6, TSPAN7, TSPAN8, TTN, TUBA1B, TUBA4B, TUBB, TVP23A, TXK, TXN, TXNDC11, TXNDC15, TXNIP, TYMP, TYMS, TYROBP, UACA, UBC, UBE2C, UBE2J1, UBE2T, UCHL1, UCP2, UGCG, UGT2B7, UPK1B, UPK3B, UPP1, UTRN, VAC14, VCAN, VGLL1, VIPR1, VMO1, VPREB3, VPS13B, VPS13C, VSIG2, VSIG4, VSIR, VSTM2L, VTCN1, VWA1, VWA5A, VWF, WDFY4, WDR38, WDR72, WFDC2, WIF1, WIPF1, XBP1, XCL1, XCL2, XCR1, YWHAH, ZBTB20, ZDHHC21, ZFAT, ZFP36L2, ZG16B, ZMYND10, ZNF385D, ZNF683, ZWINT
